Gene lists read by software from the paper's tables and supplementary files (Rummagene). Names were converted to human gene symbols, whatever the organism studied; row order is not kept.

Genes (166): ABI3BP, ADPRHL1, AGO4, AKT2, ALCAM, ALKBH3, ANKS1A, ANXA6, AOC3, AP3B1, ARMC8, ARPC5L, ATXN2L, ATXN7, AXL, BAALC, BABAM2, BCKDHB, C19orf44, CAPN15, CD47, CDH2, CDK18, CLIP1, COL1A2, COL21A1, COL27A1, COL3A1, COL7A1, CPE, CTDSPL2, DDI2, DERL1, DIS3L2, DTNB, DYSF, EDIL3, EPB41, EPHA5, EPHB1, ETHE1, FCHO2, FHOD3, FKBP3, FLI1, FLT1, FLT3LG, FRAS1, FRS3, FTSJ1, FUBP1, GAS6, GLOD4, GLRX3, GSTT1, HDAC9, HDGF, HHIP, HNRNPA0, HNRNPD, HOXC8, HS6ST2, HSP90B1, IFT54, INTS9, KCNAB3, KCND2, KDM7A, KIFC2, KLF5, KRAS, LAMTOR5, LHX2, LIN9, LNPK, LPAR1, MACF1, MAP2K1, MAP2K5, MAP4K3, MCF2L, MET, MGAT5, MITF, MKRN1, MOB1A, MPDZ, MPL, MYH13, MYH9, MYO9A, NCK1, NCOA6, NDUFC1, NEDD4L, NOVA2, NR3C2, NR6A1, NUBPL, OPHN1, OTULIN, OXSR1, PCDHGA9, PCDHGB2, PCDHGB4, PCDHGB6, PCDHGB7, PDGFRA, PDGFRB, PDZD2, PFKM, PMM2, PNPLA8, POLR1D, PPM1D, PPP2R5C, PPP2R5E, PPP3CA, PRKD2, PUM1, R3HDM1, RABGAP1, RAD51B, RALGPS2, RARS2, RB1, RBMS3, RFTN2, RHOQ, RPTOR, RRM1, SAFB2, SAMHD1, SCARA5, SEC63, SEMA6B, SERINC2, SGCB, SGCE, SIPA1L2, SLC6A18, SLC6A19, SLC9A6, SMYD3, ST6GALNAC3, STAT5A, TADA2A, TEX12, TIMM17B, TNS1, TPM2, TRA2A, TRAPPC9, TRPS1, TUSC2, TXNRD1, TYRO3, UBA7, UBE3C, UQCRH, VEGFA, VPS13D, WARS1, WDR90, ZBTB48, ZCCHC14
Column: srep29039-s3.xls-Table_S1-genes5p
Caption: Supplementary Data 2

Genes (208): ABCA1, ABI3, ABLIM3, ACAD8, ACCSL, ADAM12, ADAM17, ADAMTS7, ADCY2, AKAP13, ALCAM, ALDH1A2, AP3B1, AQP4, ARHGAP10, ARSJ, ATM, ATXN7, AXL, BOC, CAMK2B, CAPSL, CD47, CDH2, CDH7, CDHR4, CDK17, CHST11, CIRSR, CKAP5, CLCN3, CLOCK, CNOT4, COBL, COL11A1, COL13A1, COL1A1, COL23A1, COL4A1, COL6A2, CPN1, CPT1A, CRACD, CTNNBL1, DCHS2, DDAH1, DDI2, DENND5A, DIAPH2, DIS3, DPP6, ECM2, EFR3B, EIF4EBP1, EIF4EBP3, EPHB1, FARP2, FBN1, FBXO3, FERMT3, FGF13, FNBP1, FRAS1, GLI1, GLI2, GOLM2, GPR37L1, GRIA1, GRIPAP1, GRTP1, GUCY1B1, GYPC, H2AZ2, HDAC9, HK1, HMCN2, HNRNPAB, HNRNPDL, HOXB8, HPF1, HS6ST2, HS6ST3, HSP90B1, HYAL2, IFT54, IFT81, IL20RB, IPO5, IQGAP2, ITGAV, KCNK2, KIAA1217, KLF5, KLHL18, LNX1, LPAR3, LSS, LTBP1, MAP2K1, MAP2K4, MAP2K5, MCF2L, MECOM, MEF2A, MGARP, MGAT5, MITF, MKNK2, MKRN2, MN1, MRPL24, MYH1, MYO1B, MYO9A, NAV1, NCBP1, NCOR1, NDUFS4, NDUFV3, NEDD4L, NFU1, NGLY1, NID1, NOVA1, NPAS3, NPNT, NR3C1, NR3C2, NR6A1, NRF1, NSUN4, NTNG2, NTRK2, OGN, OXSR1, PBX1, PCDHGC5, PDE10A, PFKL, PHC2, PHF2, PIGU, PPA2, PPFIBP1, PPIP5K2, PRKAG2, PRKD1, PSMD11, PSMD5, PSME4, PTPRO, RAB28, RAI2, RANGAP1, RAPGEF4, RBM10, RBM25, RBMS3, RGS7, RHOT2, RHOU, ROBO4, RPS6KC1, RRM1, SAFB, SEMA3C, SEMA3D, SENP6, SESN1, SETBP1, SFMBT2, SGK2, SIRT3, SLC6A8, SLC9A7, SLC9A8, SLF1, STAU2, STXBP4, SYT2, TAF1B, TBC1D1, TEX29, TGFB1, TGFBR2, TM9SF4, TMEM59L, TMTC2, TNNI3, TNNT2, TNS1, TNXB, TRAPPC9, TRIM37, TRIM55, TRMT13, TRPS1, TYRO3, UBE3D, UNC13B, USP3, VEGFA, VPS28, WASHC5, ZBTB18, ZFY, ZNF362, ZSCAN4
Column: srep29039-s3.xls-Table_S1-genes3p
Caption: Supplementary Data 2

Genes (21): ACTA1, ACTC1, COL1A1, EEF1A1, FTH1, GAPDH, MT-ATP6, MT-CO1, MT-CO3, MT-CYB, MT-ND1, MT-ND2, MT-ND3, MT-ND4, MYL1, MYL11, RPL37, RPS25, RPS27, TNNC2, TPM2
Column: srep29039.nxml--Gene_symbol
Caption: ≥100. Additionally, 25 highly expressed PCGs with RPKM values greater than 1000 were detected (**Table 1**)  The most highly expressed protein coding genes (RPKM >1000) in prenatal skeletal muscleMT-CO3MT-CO1ATP6MT-COIIACTC1EEF1AHUMMLC2BCOL1A1MYL1MT-ND4CYTBTNNC2ACTA1ND3GAPDHMT-ND1FTH1NADH6MT-ND2RPS27RPL37TPM2LOC100736624RPS25

Paper: PMC4926253
